Paper: PMC9798356
Source: Rummagene, which extracts columns of genes from supplementary tables. Genes are given as human symbols even where the study used another organism, and not in the table's order.

Column: 41467_2022_35553_MOESM3_ESM.xlsx-SData1_EUR_SignificantLoci-Unnamed_4
Caption: with the population structure and admixture represented by the top principal components (Supplementary Fig. **1**)  Supplementary Data 1-9
Genes (1167): ABCD2, ABCG2, ABCG4, ABHD17A, ABHD17C, ABTB3, ACACA, ACAP2, ACE, ACHE, ACTR1B, ACVR2B, ADAMTS2, ADAMTS6, ADARB1, ADCY2, ADCY3, ADCY5, ADCY6, ADCY9, ADGRB3, ADGRG6, ADGRL2, ADH1B, ADK, AFF1, AFF3, AGAP1, AGAP3, AGBL2, AGBL4, AK5, AKAP6, AKT3, ALCAM, ALDH1L2, ALK, ALPK1, AMIGO2, ANAPC10, ANAPC4, ANK3, ANKDD1A, ANKLE2, ANKRD10, ANKRD12, ANKRD26, ANKRD28, ANKRD6, ANKS1A, ANKS1B, ANO10, ANTXR2, AP1S1, AP3B1, APC, APOC1, APOE, APOL3, ARAP1, ARHGAP15, ARHGAP27, ARHGEF1, ARHGEF26, ARHGEF28, ARHGEF7, ARL13B, ARL15, ARPP21, ASCC3, ASCL2, ASIC2, ASXL3, ATG4B, ATG7, ATP10B, ATP2B4, ATP5F1E, ATP6V0A2, ATP6V1E2, AUTS2, AXIN1, B3GNT4, B4GALNT4, BABAM2, BACE2, BAIAP2, BAK1, BANK1, BARX2, BBC3, BBX, BCL11A, BCL11B, BCL2, BCL2L11, BCL2L13, BCL3, BCL7A, BCL9, BDNF, BEND7, BLK, BLTP3A, BMAL1, BMPR1B, BNC2, BPTF, BRAP, BRINP1, BRWD1, BTBD9, BTRC, C11orf97, C12orf42, C19orf73, C1orf105, C6orf62, CACHD1, CACNA1C, CACNA1D, CACNB2, CACNG2, CACNG3, CACUL1, CADM1, CADM2, CADPS, CADPS2, CALCR, CALN1, CAMKK2, CAMKMT, CAMTA1, CAPRIN2, CARM1, CAST, CASZ1, CBLN1, CBLN4, CBX4, CCDC171, CCDC178, CCDC182, CCDC3, CCDC39, CCDC57, CCDC61, CCDC62, CCDC68, CCDC91, CCK, CCKAR, CCND1, CCNE1, CCSER1, CD151, CD47, CDC25C, CDC6, CDCP1, CDH13, CDH20, CDH22, CDH7, CDH9, CDK11B, CDK5RAP3, CDKAL1, CDYL2, CELA2B, CENPL, CENPO, CEP120, CEP164, CERT1, CFAP251, CGGBP1, CHADL, CHD2, CHD6, CHFR, CHID1, CHMP3, CHORDC1, CHRNE, CHST8, CLDN11, CLDN18, CLIP1, CLVS1, CMIP, CNNM2, CNOT1, CNOT12, CNTNAP2, CNTNAP4, COBLL1, COL16A1, COL21A1, COL7A1, COMMD10, COMT, COP1, COPG1, CPA6, CPEB4, CPNE3, CPNE4, CPNE7, CPNE8, CPS1, CPSF6, CRACR2B, CRB1, CRB2, CREB3L1, CRIM1, CRIP3, CRIPT, CRTAC1, CRTC1, CSDE1, CSMD1, CSMD2, CSNK1G2, CSTPP1, CTBP2, CTNNA2, CUX2, CWC22, CWC27, CWH43, CYBRD1, CYP17A1, CYP1A1, CYP8B1, DAAM1, DAB1, DAB2IP, DAG1, DAGLB, DCAF4, DCAF7, DCC, DCP1A, DCSTAMP, DCTN2, DDC, DENND1A, DENND4A, DEPDC5, DGKB, DGKG, DGKI, DGLUCY, DHODH, DHX36, DIAPH3, DICER1, DIDO1, DIS3L, DIS3L2, DLG1, DLG2, DLG4, DLK1, DNAH1, DNAH10, DNAH2, DNAH8, DNAJC11, DNAJC27, DNAJC5, DNALI1, DNMT3A, DOCK3, DOCK4, DPF3, DPH6, DPY19L1, DPY19L3, DPYD, DSCAM, DTNB, DUSP26, DUSP6, DYNC1I2, DYRK1A, E2F3, EBF1, EBF3, EDEM3, EDNRB, EEF1A2, EFEMP1, EFEMP2, EFNA1, EFNA5, EFR3A, EFR3B, EHMT1, EIF2B5, EIF4G1, EIF5B, ELAPOR1, ELAVL4, ELL, ELOVL3, ELP3, EML2, ENAH, ENO4, ENPP3, ENSA, ENTPD6, ENTREP2, EPB41L1, EPB41L4B, EPHA4, EPHA7, ERAP1, ERBB4, ERC2, ERICH3, ETS2, ETV5, EVI5, EXD3, EXOSC6, EXT1, FAF1, FAIM2, FAM110C, FAM114A2, FAM13A, FAM13B, FAM171A1, FAM219A, FAM47E-STBD1, FARS2, FBXL17, FBXL18, FBXO21, FBXO42, FBXW8, FCSK, FEZ2, FEZF1, FGF5, FGFR1, FGFR4, FHIP2B, FHIT, FIBCD1, FIGN, FKBP5, FLT3, FOXP1, FOXP2, FRS3, FSHB, FTO, FUT8, FZR1, GAB2, GABBR1, GABBR2, GABPB2, GABRB3, GADD45G, GAL3ST4, GALNT10, GALNT13, GALNT16, GALNT9, GALNTL6, GATA4, GBE1, GCNT2, GDF15, GEM, GFRAL, GIPC2, GIPR, GLP1R, GLS2, GLYR1, GNAI3, GNAO1, GNAQ, GNB1, GNGT1, GNRH2, GOLGA2, GPC1, GPC6, GPLD1, GPN3, GPR12, GPR139, GPR151, GPR75-ASB3, GRB14, GRIA1, GRID1, GRID2, GRIN3A, GRM3, GRM8, GRP, GSAP, GSK3B, GTF2I, GTF2IRD2B, GTF3A, GUCY1A2, HACD2, HBEGF, HBZ, HCAR1, HCK, HCN4, HCRTR2, HEG1, HEY2, HEYL, HFE, HGSNAT, HHIP, HIF1AN, HIP1, HIVEP1, HIVEP2, HIVEP3, HLX, HMGA1, HMGA2, HMGB1, HMGB4, HNF4G, HOMER2, HOMEZ, HOOK2, HPS5, HRC, HRH1, HS3ST4, HS6ST3, HSD17B12, HSPA9, HTR1F, HYAL3, IFI44L, IFNGR1, IFT56, IFT57, IGF1R, IGF2BP2, IGHMBP2, IGLON5, IKZF4, IL27, INO80, INO80E, INPP4B, INPP5A, IP6K3, IQCF6, IQCK, IQGAP3, IQSEC1, ITGA11, ITGAL, ITIH3, ITPKA, JADE2, JAKMIP3, JAZF1, JHY, JUND, KANSL1, KAT8, KBTBD3, KBTBD8, KCNB2, KCND3, KCNH2, KCNH5, KCNH6, KCNIP4, KCNJ12, KCNJ6, KCNK3, KCNMA1, KCNMB2, KCNN3, KCNQ1, KCNQ5, KCTD15, KCTD8, KDM2B, KDM4B, KIAA0408, KIAA0586, KIF26A, KIT, KLF1, KLF14, KLF3, KLF7, KLHDC8B, KLHL20, KLHL24, KLHL29, KLHL3, KLHL32, KLHL40, KRT37, KSR2, L1TD1, L3MBTL3, LAMA3, LARGE1, LARS2, LCORL, LDB2, LEO1, LEPR, LGR4, LHX5, LIMD1, LINGO1, LINGO2, LMNA, LMO7, LMOD1, LMX1B, LONRF2, LOXL4, LPP, LRFN2, LRIG1, LRMDA, LRP1, LRP1B, LRP4, LRRC1, LRRC27, LRRC4, LRRC45, LRRC55, LRRC56, LSAMP, LTO1, LUC7L, LUZP1, LYPD1, LYRM2, LYRM4, LYZL4, MACF1, MACROD2, MAD1L1, MAD2L1BP, MAFB, MAGI2, MALRD1, MAML1, MAML3, MAN1A1, MAP1A, MAP1B, MAP2K5, MAP3K19, MAP3K7CL, MAP4, MAP4K4, MAPK8IP3, MARCHF1, MARK3, MARK4, MAST2, MAST3, MAST4, MAU2, MC4R, MCPH1, MCTP1, MDFIC, MDGA2, MECR, MED13L, MED27, MEF2C, MEGF11, METAP1D, METTL3, MEX3A, MGA, MICALL1, MIGA1, MIPEP, MITF, MLIP, MLLT10, MLLT11, MLN, MMD, MMP24OS, MON1A, MON2, MPPED2, MRAS, MRPS14, MSI2, MSRA, MST1R, MTA3, MTCH2, MTIF3, MTOR, MTSS2, MUC1, MUC5B, MVK, MYBPC3, MYH15, MYO18A, MYO19, MYO1E, MYT1L, NAA40, NATD1, NAV1, NBAS, NBEA, NBEAL1, NBR1, NCAM1, NCAN, NCKAP5, NCKAP5L, NCOA1, NCOA2, NCOA6, NCOR2, NCR3LG1, NEBL, NECTIN2, NEGR1, NEK6, NF1, NFAT5, NFIA, NFIB, NFIC, NFIL3, NFU1, NHEJ1, NKAIN2, NLGN1, NLRC3, NLRP1, NOL4, NOS3, NPAS2, NPAS3, NPLOC4, NPTX1, NPY, NR4A2, NRDC, NRG1, NRXN1, NRXN3, NSFL1C, NT5C2, NT5E, NTHL1, NTM, NTNG1, NTRK2, NUDCD3, NUDT21, NUDT3, NUP210, NXPH4, OLA1, OLFM1, OLFM4, OLFML2A, ONECUT1, OPCML, OPRM1, OPTC, OR2H1, OR4S1, OTUD7A, P2RX4, P4HTM, PACS1, PACSIN1, PAK5, PAM, PANK4, PAPPA, PARD3, PARD3B, PATJ, PAX2, PAX5, PCCB, PCDH7, PCDH8, PCGF3, PCGF5, PCSK1, PCYT1A, PDE10A, PDE1C, PDE3A, PDE4B, PDE4D, PDE8B, PDILT, PDS5B, PDXDC1, PDZRN4, PEMT, PEPD, PGPEP1, PHACTR1, PHAF1, PHC2, PHF2, PHF21A, PHTF2, PIGG, PIGH, PIGK, PIK3C2G, PIK3C3, PIK3R1, PIK3R3, PIKFYVE, PITPNC1, PITPNM2, PITX2, PJA2, PKD1L3, PKHD1, PKNOX1, PLAGL2, PLCB1, PLCH2, PLCL1, PLD2, PLD5, PLEKHA5, PLEKHA7, PLEKHG4, PLPP3, PLPPR1, PLXNB2, PNMA8A, POC5, POLK, POM121, POM121C, POMC, POR, POU6F1, POU6F2, PPARA, PPARG, PPCDC, PPL, PPM1G, PPM1K, PPP1CB, PPP1R3A, PPP3CA, PPP6R3, PRAG1, PRDM2, PRDX5, PREX1, PRICKLE1, PRIMA1, PRKAG1, PRKAR2A, PRKCB, PRKG1, PRKN, PRMT2, PRMT6, PRMT7, PRORP, PRPF38B, PRPH2, PRR13, PRRC2C, PRSS12, PRSS55, PRUNE2, PSD4, PSIP1, PSMA5, PSMC6, PSMD13, PSMD3, PTCD1, PTGFR, PTK2B, PTPN2, PTPN7, PTPRD, PTPRG, PTPRK, PTPRM, PTPRN2, PTPRT, PURG, PWP1, PWWP2B, PXK, R3HCC1L, RAB11FIP3, RAB15, RAB21, RAB27A, RAB27B, RABEP1, RABEPK, RABGAP1L, RAD52, RALGAPB, RALYL, RANBP17, RAP2A, RAPGEF3, RARB, RASA2, RBBP6, RBFOX1, RBM25, RBM6, RBMS1, RBMS3, RBPJ, RCAN2, RCOR1, RCVRN, REC114, REEP3, RELN, RERE, RERGL, RESP18, RFLNA, RFT1, RGS12, RGS17, RHBDD1, RIC8B, RILPL1, RILPL2, RIMS4, RIT2, RLF, RMC1, RND1, RNF144B, ROBO1, ROBO2, RORA, RP1L1, RPGRIP1L, RPH3A, RPS10-NUDT3, RPS6KA5, RPS6KC1, RPTOR, RSRC1, RSU1, RTN4, RTN4RL1, RUSF1, RYBP, S100PBP, SAE1, SALL3, SAMHD1, SCAMP1, SCARB2, SCFD2, SCG3, SCN2A, SCN5A, SCRIB, SCUBE3, SDCCAG8, SDK1, SEC16B, SEMA4D, SEMA6D, SENP2, SEPSECS, SETBP1, SETD5, SF3A2, SF3B1, SGCZ, SH2B1, SH3GL1, SH3RF3, SHANK2, SHISA4, SHISAL2B, SIGLEC9, SIM1, SIPA1L1, SIX3, SKAP1, SKAP2, SKOR2, SLAIN1, SLC10A7, SLC14A2, SLC15A5, SLC22A12, SLC22A3, SLC24A1, SLC25A22, SLC25A37, SLC25A44, SLC2A2, SLC30A3, SLC38A9, SLC39A8, SLC41A1, SLC4A10, SLC6A20, SLC7A5, SLC8A1, SLC9A9, SLCO3A1, SLIT2, SLIT3, SMARCC1, SMCO4, SMG6, SMIM21, SMIM43, SMYD4, SNAI1, SNX19, SNX4, SNX8, SOBP, SOCS5, SOHLH2, SORBS1, SOS2, SOX5, SOX6, SP1, SP4, SPARC, SPATA18, SPATC1, SPATS2L, SPEG, SPHKAP, SPI1, SPOCD1, SPOCK1, SPP1, SPTB, SPTBN5, SRCAP, SREBF1, SRRM2, SRSF9, SSBP2, SSBP3, SSH2, SSR3, ST3GAL2, ST6GALNAC5, STIMATE, STK24, STMN4, STOML1, STON1-GTF2A1L, SUGP2, SULF2, SUPT3H, SYMPK, SYT14, SYT16, SYT3, SYT4, TAFA2, TAFA4, TAFA5, TAL1, TAOK1, TAOK2, TBC1D10B, TBC1D31, TBCE, TBKBP1, TBL1XR1, TBL2, TBX15, TBXT, TCEA2, TCERG1L, TCF20, TCF7L2, TEAD3, TENM2, TENM3, TEX10, TEX29, TEX46, TFAP2B, TFAP2D, TFDP2, TIAM1, TIMM17A, TJP1, TKTL2, TLCD3B, TLE1, TLE4, TM6SF1, TMC5, TMCO5A, TMEM106B, TMEM18, TMEM184B, TMEM196, TMOD2, TNC, TNFAIP1, TNFRSF14, TNIK, TNKS, TNNI3K, TNRC6A, TNRC6B, TNRC6C, TOPAZ1, TOX3, TP53, TPD52L2, TPST2, TRAF3, TRAP1, TREM2, TRIM35, TRIM65, TRIM66, TRIM8, TRIP11, TRIP12, TRPM3, TRPS1, TSGA13, TSNARE1, TSR1, TTC12, TTC19, TTLL11, TTLL7, TUFM, TUSC3, TUT7, U2SURP, UBASH3B, UBE2D3, UBE2R2, UBE2U, UBE2W, UBE3B, UBE3D, UBQLN4, UBR1, UBXN7, UGGT2, UHMK1, UHRF1, ULK4, UNC5C, UNC79, UNCX, UPF1, UPK3B, USP3, USP49, USP53, UTP4, VAV3, VEGFA, VGLL4, VHL, VIL1, VIT, VPS11, VPS13C, VRK1, VRK2, VSTM2L, VWA2, VWC2, WASHC4, WDR55, WDR76, WDR81, WNK1, XKR4, XKR6, XXYLT1, YTHDC2, YWHAB, YWHAZ, ZBTB16, ZBTB20, ZBTB35, ZBTB7A, ZBTB7B, ZBTB7C, ZC3H4, ZCCHC7, ZCCHC8, ZDHHC21, ZDHHC8, ZFHX3, ZFP64, ZFPM2, ZG16, ZKSCAN7, ZMIZ1, ZMIZ2, ZMYM6, ZNF101, ZNF133, ZNF14, ZNF169, ZNF184, ZNF232, ZNF280D, ZNF331, ZNF385D, ZNF502, ZNF518B, ZNF536, ZNF652, ZNF800, ZNF839, ZPLD1, ZSWIM6, ZWILCH, ZZEF1

Column: 41467_2022_35553_MOESM3_ESM.xlsx-SData2_AFR_Significant_Loci-Unnamed_4
Caption: with the population structure and admixture represented by the top principal components (Supplementary Fig. **1**)  Supplementary Data 1-9
Genes (27): ANKRD31, ASIC2, BCL11B, BPTF, CCDC85A, EIF2B5, ETV5, FAM114A2, FTO, GIPR, KCNQ5, KCTD8, KLHL24, KLHL32, LINGO2, MCCC1, MOB1B, NRXN3, RAI1, SH2B1, SREBF1, STRN, TCF7L2, TENM2, TFAP2B, TMEM18, TNIK
